Paper: PMC5062749 (part 4 of 6)
Source: Rummagene, which extracts columns of genes from supplementary tables. Genes are given as human symbols even where the study used another organism, and not in the table's order.

Column: Table1.XLSX-Hippocampus-Ensembl
Genes (185): A2M, ABCB1, ABCG2, ABL1, ACTR2, ADGRF5, ADGRL4, ADRA1D, ANXA3, ARHGAP29, ASMTL, ATF2, ATL3, BAZ1A, BBS9, C3orf62, C4orf50, CASP6, CAV1, CAV2, CD163, CD34, CD55, CD99, CDK2AP2, CELF5, CFI, CHP1, CLEC2B, COL4A5, CREM, CSPG4, CTBP2, CYYR1, DCN, DRAM1, DSE, ECI2, EEF1D, EGFLAM, EHD2, EIF1AX, EIF5B, EMCN, EMP2, ENPP6, EPB41L3, FABP3, FAM107A, FBXW11, FGF12, FGF2, FHL1, FLT1, GABARAPL1, GAP43, GBP2, GIMAP6, GIMAP7, GJA4, GNAS, GNG11, GNG3, GPNMB, GPR4, GUCY1B1, H1-2, HADHA, HINT1, HLA-B, HLA-F, HLA-G, HMCN1, HSD17B10, ICAM2, IFI27, IFITM1, IFITM2, IFITM3, IGF1, IL10RB, IL6R, IRF3, ITGB5, ITSN2, JMJD6, KCNAB1, KCNH3, KCNT1, KDM1A, LAMC1, LGALS3, LRP10, LYZ, MAP1B, MARVELD2, MATCAP1, MBOAT1, MECR, MGST2, MLLT11, MMRN2, MYL12A, NDRG3, NEFH, NEFL, NEFM, NNAT, NPY, NQO1, NRXN1, NSG1, NT5DC3, OFD1, OPRL1, OXCT1, PAFAH1B1, PAPSS2, PCMT1, PDLIM1, PDLIM5, PECAM1, PHLDA2, PIK3R3, PLAT, PLIN3, PLPPR5, PNPLA4, PODXL, POP5, PPP1R3B, PPP2R1A, PREPL, PRKAG2, PRKAR1A, PSMB9, PUDP, RAB13, RBFOX3, RBPMS2, REEP3, RFK, RPS4X, RPS4Y1, RPS4Y2, S100A8, SDF2L1, SERINC3, SERPINB1, SERTAD2, SLC16A1, SLC2A1, SLC5A6, SNAP25, SOAT1, SP110, SST, ST6GALNAC3, STK10, STMN2, SUCLG2, SYT1, SYT16, TFPI, TFRC, TIE1, TMEM130, TNFSF10, TRIM5, TTC7B, TUBA1A, TUBA1B, TVP23A, UACA, UBE2D4, UCHL1, UNC80, UTY, VSNL1, VWF, YWHAZ, ZBED1, ZNF143, ZNF417, ZRSR2

Column: Table1.XLSX-Hippocampus-Symbol
Genes (183): A2M, ABCB1, ABCG2, ABL1, ACTR2, ADGRF5, ADGRL4, ADRA1D, ANXA3, ARHGAP29, ASMTL, ATF2, ATL3, BAZ1A, BBS9, C3orf62, C4orf50, CASP6, CAV1, CAV2, CD163, CD34, CD55, CD99, CDK2AP2, CELF5, CFI, CHP1, CLEC2B, COL4A5, CREM, CSPG4, CTBP2, CYYR1, DCN, DRAM1, DSE, ECI2, EEF1D, EGFLAM, EHD2, EIF1AX, EIF5B, EMCN, EMP2, ENPP6, EPB41L3, FABP3, FAM107A, FBXW11, FGF12, FGF2, FHL1, FLT1, GABARAPL1, GAP43, GBP2, GIMAP6, GIMAP7, GJA4, GNAS, GNG11, GNG3, GPNMB, GPR4, GUCY1B1, H1-2, HADHA, HINT1, HLA-B, HLA-F, HLA-G, HMCN1, HSD17B10, ICAM2, IFI27, IFITM1, IFITM2, IFITM3, IGF1, IL10RB, IL6R, IRF3, ITGB5, ITSN2, JMJD6, KCNAB1, KCNH3, KCNT1, KDM1A, LAMC1, LGALS3, LRP10, LYZ, MAP1B, MARVELD2, MATCAP1, MBOAT1, MECR, MGST2, MLLT11, MMRN2, MYL12A, NDRG3, NEFH, NEFL, NEFM, NNAT, NPY, NQO1, NRXN1, NT5DC3, OFD1, OPRL1, OXCT1, PAFAH1B1, PAPSS2, PCMT1, PDLIM1, PDLIM5, PECAM1, PHLDA2, PIK3R3, PLAT, PLIN3, PNPLA4, PODXL, POP5, PPP1R3B, PPP2R1A, PREPL, PRKAG2, PRKAR1A, PSMB9, PUDP, RAB13, RBFOX3, RBPMS2, REEP3, RFK, RPS4X, RPS4Y1, RPS4Y2, S100A8, SDF2L1, SERINC3, SERPINB1, SERTAD2, SLC16A1, SLC2A1, SLC5A6, SNAP25, SOAT1, SP110, SST, ST6GALNAC3, STK10, STMN2, SUCLG2, SYT1, SYT16, TFPI, TFRC, TIE1, TMEM130, TNFSF10, TRIM5, TTC7B, TUBA1A, TUBA1B, TVP23A, UACA, UBE2D4, UCHL1, UNC80, UTY, VSNL1, VWF, YWHAZ, ZBED1, ZNF143, ZNF417, ZRSR2

Column: Table1.XLSX-Colon-Ensembl
Genes (160): ABHD17B, ADAP1, ADD3, AKAP7, ANAPC5, ANK1, ANXA7, ARHGAP9, ARSL, ASMTL, ATG4B, ATP5ME, CAMK1D, CAPRIN1, CCDC126, CCL28, CD99, CEBPZOS, CEP20, CGN, CHMP1B, COL5A1, COQ7, COX19, CPD, CPE, CRKL, CSHL1, DAZAP2, DGAT2, DPY30, DRAM2, EIF1AX, EMC4, ERLEC1, EXOSC3, FBXO32, FBXW11, FCHO2, FERMT1, FIGN, FLOT1, FRZB, FYTTD1, G3BP2, GAB1, GART, GFM2, GGT1, GGTLC2, GIGYF2, GLUL, GNS, GPAM, GUSB, H3-3A, HBA1, HBA2, HBG1, HBG2, HHIP, HLA-DRB1, HSPA8, HSPA9, IGF1, IRF2BP2, JUND, KCNE3, KCNJ5, KDM5D, KITLG, LACTB, LAD1, LRATD1, LRBA, LYNX1, MAGED2, MAP4K5, MAPK1, MDH2, MFAP5, MPEG1, MPZL2, MRS2, MS4A7, MTMR1, N4BP1, NAV1, NDUFB1, NEDD4L, NFATC2IP, NPR1, NSD3, NUS1, OMA1, PAM, PDS5A, PGM2, PIGC, PITPNA, PLPP5, PLXDC2, PNPLA4, PUM1, RAB11A, RAB5A, RAMAC, RAMACL, RARS2, RDH10, REG4, RHBDL2, RIOK3, RPA1, RPE, RPL13A, RPL4, RPL7A, RPS3A, RPS4X, SAA1, SAA2, SCARB2, SELENOK, SEPTIN11, SERPINA1, SLC6A20, SLITRK6, SMAD2, SMIM14, SNAP23, SRSF8, SRSF9, SS18, SYNPO2, TIAL1, TMED7, TMSB4Y, TNFRSF21, TPT1, TRA2B, TRIM44, TSHZ2, TSPAN6, TUG1, UBE2F, UEVLD, UQCRB, USP3, USP9Y, UTP14C, VAMP3, VCAN, VSTM2A, WAPL, WASHC1, WBP11, XRN2, YME1L1, ZC3H7A

Column: Table1.XLSX-Colon-Symbol
Genes (160): ABHD17B, ADAP1, ADD3, AKAP7, ANAPC5, ANK1, ANXA7, ARHGAP9, ARSL, ASMTL, ATG4B, ATP5ME, CAMK1D, CAPRIN1, CCDC126, CCL28, CD99, CEBPZOS, CEP20, CGN, CHMP1B, CHN2, COL5A1, COQ7, COX19, CPD, CPE, CRKL, CSHL1, DAZAP2, DGAT2, DPY30, DRAM2, EIF1AX, EMC4, ERLEC1, EXOSC3, FBXO32, FBXW11, FCHO2, FERMT1, FIGN, FLOT1, FRZB, FYTTD1, G3BP2, GAB1, GART, GFM2, GGT1, GGTLC2, GIGYF2, GLUL, GNS, GPAM, GUSB, H3-3A, HBA1, HBA2, HBG1, HBG2, HHIP, HLA-DRB1, HSPA8, HSPA9, IGF1, IRF2BP2, JUND, KCNE3, KCNJ5, KDM5D, KITLG, LACTB, LAD1, LRATD1, LRBA, LYNX1, MAGED2, MAP4K5, MAPK1, MDH2, MFAP5, MPEG1, MPZL2, MRS2, MS4A7, MTMR1, N4BP1, NAV1, NDUFB1, NEDD4L, NFATC2IP, NPR1, NSD3, NUS1, OMA1, PAM, PDS5A, PGM2, PIGC, PITPNA, PLGLB2, PLPP5, PLXDC2, PNPLA4, PUM1, RAB11A, RAB5A, RAMAC, RAMACL, RARS2, RDH10, REG4, RHBDL2, RIOK3, RPA1, RPE, RPL13A, RPL4, RPL7A, RPS3A, RPS4X, SAA1, SAA2, SCARB2, SERPINA1, SLC6A20, SLITRK6, SMAD2, SMIM14, SNAP23, SRSF8, SRSF9, SS18, SYNPO2, TIAL1, TMED7, TMSB4Y, TNFRSF21, TPT1, TRA2B, TRIM44, TSHZ2, TSPAN6, TUG1, UBE2F, UEVLD, UQCRB, USP3, USP9Y, UTP14C, VAMP3, VCAN, VSTM2A, WAPL, WASHC1, WBP11, XRN2, YME1L1, ZC3H7A

Column: Table1.XLSX-Heart-Ensembl
Genes (227): ABCE1, ABHD1, ACADL, ACKR5, ACTMAP, ACTR1B, AKAP11, AKAP17A, ALG9, ALPG, ANTXRL, ANXA4, AP3M2, ARF6, ARL4A, ASB17, ATL3, B4GALT1, BBS1, BCL2L13, BMERB1, BRINP1, BSX, C12orf60, C6orf136, C6orf62, CA2, CAB39, CADPS, CAMK2B, CAP1, CAP2, CAPZA1, CARNS1, CBY2, CCDC43, CCL5, CD81, CDC42EP5, CEP170, CEP20, CHIC2, CLIC1, CLIC2, CNN3, COL1A1, COL4A1, COL4A2, COL4A6, CSF2, CT83, CUEDC1, CUL4A, CYFIP1, DDX43, DIS3L, DNER, DNMBP, DPRX, DPYSL5, DVL2, DYNLT1, ECRG4, EFR3A, EIF4A1, EIF4A3, EXOSC6, F2RL1, FABP6, FAM13B, FAM178B, FBXO38, FGF11, FIBP, FN1, FUT3, FYB2, GLS, GNAL, GNG13, GNL3L, GNMT, GPM6B, GPR45, GREB1, GRSF1, H1-2, H1-5, H3-5, HABP4, HLA-DPA1, HLA-DPB1, HMGCR, HNRNPUL2, HS3ST3A1, HSD17B10, ICAM2, ICAM5, IDUA, IFIT1, IGIP, INPP1, ITGB1, KCNA10, KCNE1, KLHL6, LCN6, LOC102723475, LRP5, MAPRE3, MBNL3, MCMBP, MIPEP, MLPH, MLXIP, MOK, MPP3, MRPL45, NAPG, NAV2, NCOA4, NEK4, NHP2, NID1, NMNAT1, NOVA2, NPDC1, NPPB, NUP42, NUTF2, OGA, OR51B6, OR51I2, OR51M1, OR9H1, OSTN, P3R3URF-PIK3R3, PCDH10, PCSK7, PGAP2, PHYHD1, PITPNM3, PLAAT4, PLIN4, PLPP1, POLK, PPM1E, PRKD1, PRRT2, PRSS23, PSMA4, PSMB4, PTGDS, PTPRG, R3HDM4, RAB33B, RAB44, RACK1, RARG, RASL10B, RHOC, RIPPLY1, RNF138, RP1L1, RPL35, RPS19, RPS2, RPS4X, RPS9, RPSA, SCN10A, SCUBE2, SEL1L2, SERBP1, SESN1, SFRP1, SLC2A3, SLC30A7, SLC35F2, SLC41A2, SLC4A7, SMARCA1, SNAI2, SNRPF, SPANXN5, SPATA31C2, SPG11, SPPL2A, SPTSSA, SQLE, SRRD, SSR4, ST8SIA5, STS, SYNGR3, TAF3, TAGLN2, TCF3, TDRD9, TFPI, TLCD3A, TM4SF4, TMEM106B, TMEM183A, TMEM86A, TOMM22, TRIM41, TTC1, TUBA3D, UBA1, UBE2Q2, UBE3B, UCHL1, UTY, WRN, YBX1, ZBTB47, ZDHHC7, ZFP1, ZNF208, ZNF497, ZNF529, ZNF547, ZNF724, ZNF791, ZNF821, ZNF84

Column: Table1.XLSX-Heart-Symbol
Genes (227): ABCE1, ABHD1, ACADL, ACKR5, ACTMAP, ACTR1B, AKAP11, AKAP17A, ALG9, ALPG, ANTXRL, ANXA4, AP3M2, ARF6, ARL4A, ASB17, ATL3, B4GALT1, BBS1, BCL2L13, BMERB1, BRINP1, BSX, C12orf60, C6orf136, C6orf62, CA2, CAB39, CADPS, CAMK2B, CAP1, CAP2, CAPZA1, CARNS1, CBY2, CCDC43, CCL5, CD81, CDC42EP5, CEP170, CEP20, CHIC2, CLIC1, CLIC2, CNN3, COL1A1, COL4A1, COL4A2, COL4A6, CSF2, CT83, CUEDC1, CUL4A, CYFIP1, DDX43, DIS3L, DNER, DNMBP, DPRX, DPYSL5, DVL2, DYNLT1, ECRG4, EFR3A, EIF4A1, EIF4A3, EXOSC6, F2RL1, FABP6, FAM13B, FAM178B, FBXO38, FGF11, FIBP, FN1, FUT3, FYB2, GLS, GNAL, GNG13, GNL3L, GNMT, GPM6B, GPR45, GREB1, GRSF1, H1-2, H1-5, H3-5, HABP4, HFE, HLA-DPA1, HLA-DPB1, HMGCR, HNRNPUL2, HS3ST3A1, HSD17B10, ICAM2, ICAM5, IDUA, IFIT1, IGIP, INPP1, ITGB1, KCNA10, KCNE1, KLHL6, LCN6, LRP5, MAPRE3, MBNL3, MCMBP, MIPEP, MLPH, MLXIP, MOK, MPP3, MRPL45, MT-CYB, NAPG, NAV2, NCOA4, NEK4, NHP2, NID1, NMNAT1, NOVA2, NPDC1, NPPB, NUP42, NUTF2, OGA, OR51B6, OR51I2, OR51M1, OR9H1, OSTN, PCDH10, PCSK7, PGAP2, PHYHD1, PITPNM3, PLAAT4, PLIN4, PLPP1, POLK, PPM1E, PRKD1, PRRT2, PRSS23, PSMA4, PSMB4, PTGDS, PTPRG, R3HDM4, RAB33B, RAB44, RACK1, RARG, RASL10B, RHOC, RIPPLY1, RNF138, RP1L1, RPL35, RPS19, RPS2, RPS4X, RPS9, RPSA, SCN10A, SCUBE2, SEL1L2, SERBP1, SESN1, SFRP1, SLC2A3, SLC30A7, SLC35F2, SLC41A2, SLC4A7, SMARCA1, SNAI2, SNRPF, SPANXN5, SPATA31C2, SPG11, SPPL2A, SPTSSA, SQLE, SRRD, SSR4, ST8SIA5, STS, SYNGR3, TAF3, TAGLN2, TCF3, TDRD9, TFPI, TLCD3A, TM4SF4, TMEM106B, TMEM183A, TMEM86A, TOMM22, TRIM41, TTC1, TUBA3D, UBA1, UBE2Q2, UBE3B, UCHL1, UTY, WRN, YBX1, ZBTB47, ZDHHC7, ZFP1, ZNF208, ZNF497, ZNF529, ZNF547, ZNF724, ZNF791, ZNF821, ZNF84

Column: Table1.XLSX-Kidney-Ensembl
Genes (169): A2M, AASDH, ACVR2A, ALPI, ANO9, APOC3, ARID4A, ARL16, ARSF, ARSL, ATAD3A, ATG14, BIVM, BLZF1, C7, C8orf74, CAPN3, CCDC146, CCDC198, CCP110, CD99, CDK1, CEP112, CEP19, CFH, CHMP5, CISH, CLK4, COL4A5, CPN2, CPNE6, CREBRF, CSF2RA, CSTF3, DCTPP1, DENND4C, DHX40, DIAPH2, DNAJB14, DNALI1, DUT, EIF6, EPB41L2, FAM111A, FTCD, GABRB3, GEMIN8, GMPPB, GOLT1A, GPAM, GSTA1, GSTA2, H2AC6, H2BC5, HLTF, HNRNPDL, HNRNPH3, IFT74, KBTBD7, KLHL28, KRCC1, LGALS4, LMBRD2, LOC102724428, LUC7L3, LUM, MAT2B, MBOAT2, MED7, MIS18BP1, MLXIPL, MNAT1, MRPL52, MS4A7, MZT1, NME5, NR2C1, NSUN7, OAS2, ODAD4, OMA1, PCK2, PCM1, PDCD4, PFDN5, PHAX, PHIP, PM20D1, PNISR, POMC, PURA, PYCARD, RBM43, RDH11, RECK, REV1, RHBDD2, RNASE1, RNF166, RNF20, RNF214, RPS4X, RPS4Y2, RSRP1, SAMD4A, SAR1A, SIK1, SIRT5, SLC22A12, SLC22A4, SLC40A1, SLC5A10, SMARCA1, SMC1A, SNRPN, SNURF, SPATA7, STAG1, STAT1, TAF1D, TAGLN3, TAPT1, TCEAL8, TG, THUMPD1, TIA1, TLR3, TM6SF2, TMEM35B, TMSB4Y, TRMT1L, TTC14, TUBE1, TUBG1, USP17L12, USP17L13, USP17L17, USP17L20, USP17L24, USP17L25, USP17L26, USP17L27, USP17L28, USP17L29, USP17L30, USP17L5, USP8, UTY, VCX, VCX3A, VCX3B, XAF1, ZBTB44, ZCCHC2, ZFC3H1, ZNF33A, ZNF429, ZNF430, ZNF493, ZNF514, ZNF561, ZNF606, ZNF626, ZNF630, ZNF680, ZNF700, ZNF875, ZRSR2, ZSCAN26

Column: Table1.XLSX-Kidney-Symbol
Genes (170): A2M, AASDH, ACVR2A, ALPI, ANO9, APOC3, ARID4A, ARL16, ARSF, ARSL, ATAD3A, ATG14, BIVM, BLZF1, C7, C8orf74, CAPN3, CCDC146, CCDC198, CCP110, CD99, CDK1, CEP112, CEP19, CFH, CHMP5, CISH, CLK4, COL4A5, CPN2, CPNE6, CREBRF, CSF2RA, CSTF3, DCTPP1, DENND4C, DHX40, DIAPH2, DNAJB14, DNALI1, DUT, EIF6, EPB41L2, FAM111A, FTCD, GABRB3, GEMIN8, GMPPB, GOLT1A, GPAM, GPR75-ASB3, GSTA1, GSTA2, H2AC6, H2BC5, HLTF, HNRNPDL, HNRNPH3, IFT74, KBTBD7, KLHL28, KRCC1, LGALS4, LMBRD2, LUC7L3, LUM, MAT2B, MBOAT2, MED7, MIS18BP1, MLXIPL, MNAT1, MRPL52, MS4A7, MZT1, NME5, NR2C1, NSUN7, OAS2, ODAD4, OMA1, PCK2, PCM1, PDCD4, PFDN5, PHAX, PHIP, PM20D1, PNISR, POLR2J2, POMC, PURA, PYCARD, RBM43, RDH11, RECK, REV1, RHBDD2, RNASE1, RNF166, RNF20, RNF214, RPS4X, RPS4Y2, RSRP1, SAMD4A, SAR1A, SIK1, SIRT5, SLC22A12, SLC22A4, SLC40A1, SLC5A10, SMARCA1, SMC1A, SNRPN, SNURF, SPATA7, STAG1, STAT1, TAF1D, TAGLN3, TAPT1, TCEAL8, TG, THUMPD1, TIA1, TLR3, TM6SF2, TMEM35B, TMSB4Y, TRMT1L, TTC14, TUBE1, TUBG1, USP17L12, USP17L13, USP17L17, USP17L20, USP17L24, USP17L25, USP17L26, USP17L27, USP17L28, USP17L29, USP17L30, USP17L5, USP8, UTY, VCX, VCX3A, VCX3B, XAF1, ZBTB44, ZCCHC2, ZFC3H1, ZNF33A, ZNF429, ZNF430, ZNF493, ZNF514, ZNF561, ZNF606, ZNF626, ZNF630, ZNF680, ZNF700, ZNF875, ZRSR2, ZSCAN26

Column: Table1.XLSX-Liver-Ensembl
Genes (30): CD99, CLSTN2, DBNDD1, DDX3X, EIF1AX, ENO3, EVA1A, GYG2, HDHD2, INMT, KDM6A, KLF10, MAP3K20, MGAT4A, PBX1, PLEK2, PPP4R4, PUDP, PZP, RPS4Y2, SULF2, TCEAL3, TIMM23, TLN2, TMEM243, TMSB4Y, USP9Y, VWCE, WLS, ZRSR2

Column: Table1.XLSX-Liver-Symbol
Genes (29): CD99, CLSTN2, DBNDD1, DDX3X, EIF1AX, ENO3, EVA1A, GYG2, HDHD2, INMT, KDM6A, KLF10, MGAT4A, PBX1, PLEK2, PPP4R4, PUDP, PZP, RPS4Y2, SULF2, TCEAL3, TIMM23, TLN2, TMEM243, TMSB4Y, USP9Y, VWCE, WLS, ZRSR2

Column: Table1.XLSX-Lung-Ensembl; Table1.XLSX-Lung-Symbol
Genes (30): CCDC50, CCL18, CD99, CHDH, DR1, EFCAB13, EIF1AX, FIGN, FILIP1, JAG2, KDM5C, KDM6A, KYNU, MORF4L2, NFIA, NLGN4Y, OFD1, PNPLA4, PRKX, PUDP, RERG, RPS4X, RPS4Y1, SMC1A, STS, TMEM92, TXLNG, UTY, ZNF678, ZRSR2

Column: Table1.XLSX-Pancreas-Ensembl; Table1.XLSX-Pancreas-Symbol
Genes (9): DDX3Y, EIF1AX, EIF1AY, KDM5D, RPS4X, RPS4Y1, USP9Y, UTY, ZFY

Column: Table1.XLSX-Thyroid-Ensembl
Genes (142): ACTB, ACTG1, ADAM22, ADD3, ANGPTL1, ANKIB1, ANKRD7, ASF1A, ASXL1, ATF5, ATM, ATP5F1C, BLZF1, C6orf52, C8orf88, CADM2, CCL28, CDC42EP4, CEP70, CFAP70, CFAP91, CFLAR, CHRM3, CLU, CMC4, CMTM4, COX5B, COX7C, CPM, CRBN, CSH2, CYB5A, CYB5D1, CYP2C9, CYP4V2, DCUN1D1, DDX3X, DTWD1, DUSP4, EHD1, EIF3B, EIF3M, ENPP5, ETS2, ETV1, FAM162A, FAM204A, FAM20A, FAS, FCRL5, FRMD3, FYN, GH1, GREM1, GRIK2, HDGFL3, HIBCH, HTATIP2, IDH2, IFT25, IFT56, IFT70B, ISCA1, KBTBD7, KIAA0040, LPCAT2, MALSU1, MARCKS, MDH1B, MED7, MFAP3L, MMP16, MOB3B, MRO, MTCP1, MTERF2, MTHFD2L, MYO5B, NAPEPLD, NDUFA6, NEDD9, NENF, NIPSNAP3B, NKAPD1, NR2C1, NTPCR, NUDT16, PAPPA2, PDE1A, PFDN4, PGAP1, PLA2G12A, PLEKHA1, PLN, PLXNC1, PTN, PTPRR, PUDP, RAB11FIP1, RHCE, RNF14, RNF180, RNF213, RPS4X, SEC11A, SF3A1, SLC25A14, SLC26A7, SLC35F5, SLC49A4, SLFN5, SMARCA4, SMC1A, SNX22, SVIP, TBC1D8B, TDRP, TIMM21, TLE3, TMEM106B, TMEM14B, TMEM171, TMEM182, TMEM245, TMEM67, TPT1, TRIM2, TUBB, UQCRB, UTP23, UTY, VSIG2, WDR72, WDR91, ZBED11, ZFX, ZNF260, ZNF416, ZNF599, ZNF639, ZRSR2, ZYG11B

Column: Table1.XLSX-Thyroid-Symbol
Genes (140): ACTB, ACTG1, ADAM22, ADD3, ANGPTL1, ANKIB1, ANKRD7, ASF1A, ASXL1, ATF5, ATM, ATP5F1C, BLZF1, C6orf52, C8orf88, CADM2, CCL28, CDC42EP4, CEP70, CFAP70, CFAP91, CFLAR, CHRM3, CLU, CMC4, CMTM4, COX5B, COX7C, CPM, CRBN, CSH2, CYB5A, CYB5D1, CYP2C9, CYP4V2, DCUN1D1, DDX3X, DTWD1, DUSP4, EHD1, EIF3B, EIF3M, ENPP5, ETS2, ETV1, FAM162A, FAM204A, FAM20A, FAS, FCRL5, FRMD3, FYN, GH1, GREM1, GRIK2, HIBCH, HTATIP2, IDH2, IFT25, IFT56, ISCA1, KBTBD7, KIAA0040, LPCAT2, MALSU1, MARCKS, MDH1B, MED7, MFAP3L, MMP16, MOB3B, MRO, MTCP1, MTERF2, MTHFD2L, MYO5B, NAPEPLD, NDUFA6, NEDD9, NENF, NIPSNAP3B, NKAPD1, NR2C1, NTPCR, NUDT16, PAPPA2, PDE1A, PFDN4, PGAP1, PLA2G12A, PLEKHA1, PLN, PLXNC1, PTN, PTPRR, PUDP, RAB11FIP1, RHCE, RNF14, RNF180, RNF213, RPS4X, SEC11A, SF3A1, SLC25A14, SLC26A7, SLC35F5, SLC49A4, SLFN5, SMARCA4, SMC1A, SNX22, SVIP, TBC1D8B, TDRP, TIMM21, TLE3, TMEM106B, TMEM14B, TMEM171, TMEM182, TMEM245, TMEM67, TPT1, TRIM2, TUBB, UQCRB, UTP23, UTY, VSIG2, WDR72, WDR91, ZBED11, ZFX, ZNF260, ZNF416, ZNF599, ZNF639, ZRSR2, ZYG11B

Column: Table5.XLSX-Sheet1-Nucleus_Accumbens
Caption: kb of the transcription start site (TSS) of sex-biased genes across all tissues (Table **S5**)  Transcription factors that were found to contain enriched motifs with 10 kb of the transcription start site of sex-biased genes in each tissue. A list of enriched transcription factors of the sex-biased genes in each tissue  Click here for additional data file
Genes (25): CEBPA, EBF1, ELF5, ELK1, FEV, FOXA1, FOXD1, FOXI1, FOXO3, GABPA, HLF, JUN, MEF2A, NHLH1, NR3C1, RUNX1, SOX9, SPI1, SPIB, SRY, STAT1, TBP, TEAD1, YY1, ZNF354C

Column: Table5.XLSX-Sheet1-Amygdala
Genes (28): ARID3A, CREB1, CTCF, E2F1, ELF5, ELK1, ELK4, FEV, FOXA1, FOXD1, FOXF2, FOXI1, FOXO3, HLF, HNF1B, MEF2A, NFE2L2, NFIL3, NKX3-1, NR3C1, PBX1, RELA, RREB1, SPI1, SPIB, SRF, SRY, TBXT

Column: Table5.XLSX-Sheet1-Cerebellum
Genes (23): ARID3A, CTCF, ELK4, FOXA1, FOXD1, FOXF2, FOXI1, FOXO3, HLF, HNF1A, HNF1B, IRF2, MEF2A, NFE2L2, NFKB1, NKX3-1, PBX1, RELA, RREB1, SRY, TBP, TBXT, USF1

Column: Table5.XLSX-Sheet1-Anterior_Cingulate_Cortex
Genes (24): ARID3A, CEBPA, ELF5, FOXA1, FOXD1, FOXF2, FOXI1, FOXO3, HLF, HNF1A, HNF1B, HOXA5, JUN, MEF2A, NFATC2, NFE2L2, NFIL3, NKX3-1, NR3C1, SOX9, SPIB, SRY, TBP, TBXT

Column: Table5.XLSX-Sheet1-Dorsolateral_Prefrontal_Cortex
Genes (26): CREB1, E2F1, ELF5, ELK1, FEV, FOXI1, GABPA, HLF, IRF1, MAX, NFE2L2, NFKB1, NR4A2, RELA, RREB1, RUNX1, SOX9, SP1, SPI1, SPIB, SRF, STAT1, TBXT, TEAD1, USF1, ZNF354C

Column: Table5.XLSX-Sheet1-Frontal_Cortex
Genes (25): ARID3A, CEBPA, CTCF, FOXA1, FOXF2, FOXI1, HINFP, HLF, HNF1A, HNF1B, IRF1, IRF2, MEF2A, NFIL3, NKX3-1, NR3C1, PBX1, RREB1, RUNX1, SOX9, SRF, SRY, TBP, TBXT, TP53

Column: Table5.XLSX-Sheet1-Hippocampus
Genes (26): ARID3A, CEBPA, CREB1, CTCF, ELF5, ELK1, FEV, FOXA1, FOXD1, FOXF2, FOXI1, FOXO3, HNF1A, HNF1B, HOXA5, JUN, MEF2A, NFIL3, NKX3-1, NR3C1, RUNX1, SOX9, SPIB, SRY, TBP, YY1

Column: Table5.XLSX-Sheet1-Bladder
Genes (19): ARID3A, CREB1, CTCF, E2F1, FOXA1, FOXD1, FOXI1, FOXO3, HINFP, HNF1A, NFE2L2, NFKB1, PBX1, RUNX1, SPI1, TBP, TBXT, TP53, USF1

Column: Table5.XLSX-Sheet1-Colon
Genes (27): ARID3A, CEBPA, ELF5, FOXA1, FOXD1, FOXF2, FOXI1, FOXO3, HLF, HNF1A, HNF1B, HOXA5, MEF2A, NFATC2, NFE2L2, NFIL3, NKX3-1, NR2F1, PBX1, RELA, SOX9, SPI1, SPIB, TBP, TBXT, TP53, YY1

Column: Table5.XLSX-Sheet1-Heart
Genes (24): CREB1, E2F1, ELF5, ELK4, ESR2, GABPA, HINFP, HNF1A, IRF2, MAX, NFKB1, NFYA, NHLH1, PLAG1, REL, RREB1, SP1, SPI1, SRF, TP53, USF1, YY1, ZEB1, ZNF354C

Column: Table5.XLSX-Sheet1-Kidney
Genes (19): ARID3A, CEBPA, E2F1, ELK1, ESR2, FOXD1, FOXF2, FOXI1, FOXO3, GABPA, HNF1A, HNF1B, IRF1, MAX, NFIL3, NKX3-1, SRY, TBP, TBXT

Column: Table5.XLSX-Sheet1-Liver
Genes (23): ARID3A, E2F1, EBF1, ELK1, ELK4, FOXA1, FOXI1, GABPA, HNF1A, MAX, NFKB1, NHLH1, NKX3-1, REL, RELA, RUNX1, SPI1, SPIB, SRF, USF1, YY1, ZEB1, ZNF354C

Column: Table5.XLSX-Sheet1-Lung
Genes (25): ARID3A, CEBPA, FEV, FOXA1, FOXF2, FOXI1, FOXO3, HLF, HNF1A, HNF1B, IRF1, JUN, MEF2A, NFATC2, NFIL3, NKX3-1, NR3C1, PBX1, RUNX1, SOX9, SRF, SRY, TBP, TP53, YY1

Column: Table5.XLSX-Sheet1-Pancreas
Genes (17): E2F1, ELK4, FOXA1, FOXD1, FOXI1, FOXO3, HLF, HNF1B, NFIL3, NFKB1, NKX3-1, PBX1, SRF, SRY, TBP, TBXT, USF1

Column: Table5.XLSX-Sheet1-Thyroid
Genes (27): ARID3A, CEBPA, FEV, FOXA1, FOXD1, FOXF2, FOXI1, FOXO3, HLF, HNF1A, HNF1B, HOXA5, IRF1, JUN, MEF2A, NFATC2, NFIL3, NKX3-1, NR3C1, PBX1, PPARG, REL, SOX9, SPIB, SRF, SRY, TBP

Column: Table3.XLSX-Nucleus_Accumbens-Ensembl
Caption: other genes. Here we supply the adjusted p-values for all three analyses (Tables S1– **S3**)  Differential gene expression analysis results with genes on the X and Y chromosomes removed from the analysis. A list of sex-biased genes with the sex chromosome genes removed from the analysis. A fold change > 0 indicates the gene is expressed more highly in males and a fold change < 0 indicates the gene is expressed more highly in females  Click here for additional data file
Genes (202): ABCD4, ABCG2, ACADVL, ACO1, ACTL6B, ACTN2, ADAMTS1, ADCY2, ADD2, AGK, AHCYL1, AKAP13, ANG, ANXA2, AP1G2, APLNR, AQP1, AQP4, ARHGAP29, ARHGDIB, ATP2B2, BDH2, C1R, C1S, CACNA2D3, CALB1, CAT, CAV1, CD163, CD34, CD44, CD63, CEP164, CFI, CHI3L1, CLDN5, CLU, COL11A1, COL6A1, COLEC12, CP, CRYM, CSGALNACT1, CTBS, CTSA, CX3CL1, CYB5R3, CYFIP1, CYP1B1, CYRIA, DBP, DCN, DEF8, DEPP1, DGKB, DGKI, DPYD, DPYSL3, DTNA, ECHDC2, EFEMP2, ELP4, EMCN, EMP2, ENC1, EPHX1, ERBB4, ETV5, FAM107A, FAS, FCGR3B, FLCN, FLT1, FN1, FSTL1, GABRB3, GABRD, GABRG2, GAD2, GFAP, GNG7, HELZ, HIC2, HIVEP2, HLA-A, HLA-F, HLA-G, HSDL2, HSPB8, ID1, ID3, IDH1, IFITM1, IFITM2, IFITM3, IGFBP7, INPP5E, IQGAP1, ITGA7, ITGB4, ITPKB, KCNAB1, KCNAB2, LAMC1, LARGE1, LEPR, LGALS3, LGALS3BP, LIMK2, LRIG1, LRP10, LY96, LYN, LYVE1, MAD2L1BP, MECOM, MGP, MLC1, MS4A4A, NEDD4L, NEK9, NELFCD, NNAT, NOTCH3, NRXN3, NUP93, PCP4, PDE10A, PDE2A, PDLIM2, PECAM1, PENK, PHF11, PLAAT4, PLCL2, PLSCR4, PLTP, PLXNB2, PPP1R1A, PPP2R5D, PPP3R1, PRMT8, PSMC3, PTP4A1, RALGDS, RARB, RASGRP2, RFK, RGS14, RGS2, RGS4, RO60, S100A11, S100A12, S100A8, S100A9, SCPEP1, SCRG1, SERPINA1, SERPINA3, SERPING1, SEZ6L2, SF1, SLC16A1, SLC1A3, SLC24A3, SLC26A2, SLCO2B1, ST8SIA3, STAT3, STK3, STK38, SUCLG2, SYNGR2, TAGLN, TAGLN2, TAGLN3, TBC1D2B, TCF7L2, TGFBR2, TGM2, TM4SF1, TMBIM1, TMEM176B, TNFRSF25, TNS1, TRIM22, TRIOBP, TSPO, TULP3, TUSC3, TXNIP, TYK2, UGGT2, VIM, VWF, WASF2, WHRN, WNK1, YWHAZ, ZNF292, ZNF451

Column: Table3.XLSX-Nucleus_Accumbens-Symbol
Genes (211): ABCD4, ABCG2, ACADVL, ACO1, ACTL6B, ACTN2, ADAMTS1, ADCY2, ADD2, AGK, AHCYL1, AKAP13, ANG, ANXA2, AP1G2, APLNR, AQP1, AQP4, ARHGAP29, ARHGDIB, ATP2B2, B2M, BDH2, C1R, C1S, CACNA2D3, CALB1, CAT, CAV1, CD163, CD34, CD44, CD63, CEP164, CFI, CHI3L1, CLDN5, CLIC1, CLU, COL11A1, COL6A1, COLEC12, CP, CRYM, CSGALNACT1, CTBS, CTSA, CX3CL1, CYB5R3, CYFIP1, CYP1B1, CYRIA, DBP, DCN, DEF8, DEPP1, DGKB, DGKI, DPYD, DPYSL3, DTNA, ECHDC2, EFEMP2, ELP4, EMCN, EMP2, ENC1, EPHX1, ERBB4, ETV5, FAM107A, FAS, FCGR3B, FLCN, FLT1, FN1, FSTL1, GABRB3, GABRD, GABRG2, GAD2, GFAP, GNG7, HELZ, HIC2, HIVEP2, HLA-A, HLA-C, HLA-E, HLA-F, HLA-G, HSDL2, HSPB8, ID1, ID3, IDH1, IFI27, IFITM1, IFITM2, IFITM3, IGFBP7, INPP5E, IQGAP1, ITGA7, ITGB4, ITPKB, KCNAB1, KCNAB2, LAMC1, LARGE1, LEPR, LGALS3, LGALS3BP, LIMK2, LRIG1, LRP10, LY96, LYN, LYVE1, MAD2L1BP, MECOM, MGP, MLC1, MS4A4A, NEDD4L, NEK9, NELFCD, NNAT, NOTCH3, NRXN3, NUP93, PCP4, PDE10A, PDE2A, PDLIM2, PECAM1, PENK, PHF11, PLAAT4, PLCL2, PLSCR4, PLTP, PLXNB2, PPP1R1A, PPP2R5D, PPP3R1, PRMT8, PSMB8, PSMB9, PSMC3, PTP4A1, PTPRC, RALGDS, RARB, RASGRP2, RFK, RGS14, RGS2, RGS4, RO60, S100A11, S100A12, S100A8, S100A9, SCPEP1, SCRG1, SERPINA1, SERPINA3, SERPING1, SEZ6L2, SF1, SLC16A1, SLC1A3, SLC24A3, SLC26A2, SLCO2B1, ST8SIA3, STAT3, STK3, STK38, SUCLG2, SYNGR2, TAGLN, TAGLN2, TAGLN3, TBC1D2B, TCF7L2, TGFBR2, TGM2, TM4SF1, TMBIM1, TMEM176B, TNFRSF25, TNS1, TRIM22, TRIOBP, TSPO, TUBB, TULP3, TUSC3, TXNIP, TYK2, UGGT2, VIM, VWF, WASF2, WHRN, WNK1, YWHAZ, ZNF292, ZNF451

Column: Table3.XLSX-Cerebellum-Ensembl; Table3.XLSX-Cerebellum-Symbol
Genes (31): ADCY1, COMP, CYP39A1, DMAP1, EIF3B, FAM24B, GCSAML, GLDC, GPR83, H3-3A, IFNE, ING2, KCNMA1, LDHA, LDHB, LINGO4, LRRC3B, NLRP2, NMNAT3, PDE1A, PIWIL2, PLS1, POTEM, PPARD, SCRT2, SNCA, SSX2IP, SYN2, WNT2, XBP1, ZBTB16
